Paper: PMC8024898
Source: Rummagene, which extracts columns of genes from supplementary tables. Genes are given as human symbols even where the study used another organism, and not in the table's order.

Column: EMBR-22-e52196-s008.xlsx-Bait-prey_interactions-names
Caption: involving wild‐type (WT) Jurkat T cells. ARHGAP45 interactors were identified (Fig 1B and Dataset **EV1**)  Dataset EV1  Click here for additional data file
Genes (1249): A2ML1 AAMP AARS1 AARSD1 AASDHPPT ABAT ABCE1 ABHD10 ABHD14B ABHD17B ABI1 ABRACL ACACA ACADM ACADS ACADVL ACAT1 ACAT2 ACLY ACO1 ACO2 ACOT7 ACOX1 ACP1 ACSF3 ACSL4 ACSS1 ACTA1 ACTB ACTL6A ACTN1 ACTN4 ACTR1A ACTR2 ACTR3 ADA ADH5 ADI1 ADK ADSL ADSS2 AGK AGL AHCY AHSA1 AIFM1 AIMP1 AIP AK2 AKR1A1 AKR1B1 AKR7A2 ALB ALDH18A1 ALDH5A1 ALDH9A1 ALDOA ALDOC ALOX12B ALOXE3 ALYREF AMY1A ANP32A ANP32B ANP32E ANXA1 ANXA11 ANXA2 ANXA4 ANXA5 ANXA6 ANXA7 AP2B1 APBB1IP APEH APEX1 APIP APMAP APOC3 APRT ARCN1 ARF1 ARF4 ARF5 ARG1 ARHGAP1 ARHGAP45 ARHGDIA ARHGDIB ARL6IP5 ARL8B ARPC1B ARPC2 ARPC4 ASAH1 ASF1A ASNS ASS1 ATAD3C ATG3 ATIC ATL3 ATP1A1 ATP1B3 ATP2A2 ATP5F1A ATP5F1B ATP5F1C ATP5F1D ATP5MF ATP5MK ATP5PB ATP5PD ATP5PO ATP6V1A ATP6V1B2 ATP6V1E1 ATP6V1H ATXN10 ATXN2L AZGP1 B2M BAG2 BAG5 BAG6 BANF1 BCAT1 BCAT2 BCCIP BCLAF1 BDH2 BID BKGD BLMH BLVRA BLVRB BOLA2 BPNT1 BROX BST2 BTF3 BTF3L4 BUB3 BZW1 BZW2 C1QBP CA8 CACYBP CAD CALML5 CALR CALU CAMK4 CAND1 CANX CAP1 CAPG CAPN1 CAPRIN1 CAPZA1 CAPZA2 CAPZB CARHSP1 CARM1 CARS1 CASP14 CASP3 CASP6 CAT CBFB CBX3 CCAR2 CCDC158 CCS CCT2 CCT3 CCT4 CCT5 CCT6A CCT6B CCT7 CCT8 CD3E CD47 CD48 CD59 CDC37 CDC42 CDK1 CDK5 CDK6 CDV3 CENPF CFL1 CHCHD2 CHCHD3 CHMP4B CHORDC1 CIAO1 CLIC1 CLPX CLTC CMPK1 CNBP CNDP2 CNPY2 CNPY3 COPA COPB2 COPE COPG2 COPS4 COPS6 CORO1A CORO1B CORO1C COTL1 COX4I1 CPA4 CPNE1 CPNE3 CPPED1 CPVL CREBRF CREG1 CRKL CRYZ CS CSDE1 CSE1L CSK CSNK2A1 CSNK2A2 CSNK2B CSTA CSTB CTBP1 CTPS1 CTSA CTSB CTSC CTSD CTSV CTTN CUL4A CYB5B CYB5R3 CYCS CYRIB CZIB DARS1 DAZAP1 DBN1 DBNL DCD DCK DCPH1 DCPS DCTN1 DCTN2 DDB1 DDI2 DDOST DDT DDX1 DDX17 DDX19A DDX39A DDX39B DDX3Y DDX5 DDX6 DEF6 DENND5A DFFA DHCR7 DHPS DHX15 DHX9 DIAPH1 DLAT DLD DNAJA1 DNAJA2 DNAJB1 DNAJB11 DNAJC7 DNAJC9 DNM2 DNPEP DPM1 DPP3 DPP7 DPYSL2 DRG2 DSC1 DSC3 DSG1 DSP DSTN DUT DYNC1I2 EBP ECH1 ECHS1 ECM1 EEF1A1 EEF1B2 EEF1D EEF1G EEF2 EFHD2 EFTUD2 EHD1 EIF1 EIF2B1 EIF2S1 EIF2S2 EIF2S3B EIF3B EIF3C EIF3D EIF3E EIF3F EIF3G EIF3H EIF3I EIF3L EIF3M EIF4A1 EIF4A2 EIF4A3 EIF4B EIF4E EIF4G2 EIF4H EIF5 EIF5A EIF6 EIPR1 ELOB ELOC EMD EML2 ENO1 ENO2 ENOPH1 EPB41L2 EPDR1 EPHX2 EPRS1 ERAP1 ERGIC1 ERH ERO1A ERP29 ERP44 ESD ESYT1 ETF1 ETFA ETFB ETNK1 EVL EZR FABP5 FAF1 FAH FAHD2A FAM162A FAR1 FARSA FARSB FASN FAT3 FBXO21 FDFT1 FDPS FEN1 FERMT3 FH FKBP1A FKBP4 FKBP8 FLG FLG2 FLNA FLNB FLNC FLOT1 FLOT2 FNBP1 FRMPD3 FTH1 FUBP1 FUS G3BP1 G3BP2 G6PD GAA GABARAPL2 GALK1 GALNT2 GAMT GANAB GAPDH GART GBE1 GBP1 GCLC GDI1 GDI2 GDPD3 GET3 GFM1 GFPT1 GFUS GGCT GGH GLB1 GLO1 GLOD4 GLRX GLRX3 GLUD1 GLUL GMDS GMFG GMIP GMPR2 GMPS GNAI2 GNAI3 GNAQ GNAS GNB1 GNB2 GNPDA1 GNPNAT1 GORASP2 GOT1 GOT2 GPI GPS1 GPX4 GRAP2 GRB2 GRHPR GRPEL1 GSDMA GSDMD GSPT1 GSPT2 GSR GSS GSTM1 GSTM3 GSTO1 GSTP1 GTF2F1 GTF2F2 GTF2I GYS1 H1-2 H1-5 H2AC14 H2BC13 H3C15 H4C1 HACD3 HADH HADHA HADHB HAGH HAL HARS1 HAT1 HBB HCLS1 HDAC2 HDGF HDHD2 HDHD5 HEBP2 HEXA HEXB HIBADH HIBCH HINT1 HLA-A HLA-C HLCS HMCN1 HMGB1 HMGB2 HMGCS1 HMGN5 HMOX2 HNRNPA0 HNRNPA1 HNRNPA2B1 HNRNPA3 HNRNPAB HNRNPC HNRNPD HNRNPF HNRNPH1 HNRNPH3 HNRNPK HNRNPL HNRNPM HNRNPR HNRNPU HNRNPUL1 HPF1 HPRT1 HRNR HSD17B10 HSD17B4 HSP90AA1 HSP90AB1 HSP90B1 HSPA1B HSPA1L HSPA4 HSPA4L HSPA5 HSPA6 HSPA8 HSPA9 HSPB1 HSPD1 HSPE1 HSPH1 HTATSF1 HYOU1 IARS1 IARS2 IDE IDH1 IDH2 IDH3A IDH3B IDI1 IFI16 IFT25 IGF2R ILF2 ILF3 ILKAP IMMT IMPA1 IMPDH2 IPO5 IPO7 IQGAP1 ISG15 ISOC1 ITGB4 IVD JUP KARS1 KATNAL2 KHDRBS1 KHSRP KIF5B KLC1 KLK15 KPLCE KPNA2 KPNA3 KPNB1 KPRP KRAS KTN1 KYAT3 LAMP1 LAMP2 LAMTOR1 LAMTOR2 LAMTOR3 LAMTOR4 LANCL1 LAP3 LARS1 LASP1 LCE1B LCK LCP1 LDHA LDHB LETM1 LGALS3BP LGALS7 LGALS9 LIMA1 LMAN1 LMAN2 LMNB1 LMNB2 LOXHD1 LPXN LRPPRC LRRC59 LSM12 LSM2 LSS LTA4H LUC7L2 LYPLA1 LYZ LZTFL1 MAD2L1 MAGOHB MANF MAP1A MAP2K2 MAPK1 MAPK14 MAPRE1 MARCKSL1 MAT2A MAT2B MATR3 MCCC1 MCCC2 MCM2 MCM3 MCM4 MCM5 MCM6 MCM7 MCRIP1 MDH1 MDH2 ME2 MEMO1 MID1IP1 MIF MLEC MOB1A MOGS MPST MSN MTHFD1 MTHFD1L MTPN MVD MYDGF MYG1 MYH14 MYH9 MYL12A MYL6 MYO1G MZB1 NAA10 NAA15 NAA50 NACA NAE1 NAGK NAMPT NANS NAP1L1 NAP1L4 NAPA NARS1 NASP NAXE NCCRP1 NDUFA10 NDUFS1 NDUFV1 NEDD8 NEU2 NFKB1 NHERF1 NIF3L1 NIPSNAP1 NIPSNAP3A NIT2 NLE1 NME1 NME2 NONO NPEPPS NPM1 NPM3 NRBP1 NRDC NSF NSFL1C NSUN2 NT5DC1 NUCB2 NUCLEOLIN NUDC NUDCD1 NUDT1 NUDT2 NUDT5 NUFIP2 NUP210 NUP43 NUP50 NUP93 OAT OLA1 OSTF1 OXCT1 OXSR1 P4HB PA2G4 PABPC1 PABPC4 PABPN1 PAFAH1B1 PAFAH1B2 PAFAH1B3 PAICS PAK2 PALM2AKAP2 PARK7 PARP1 PBK PC PCBP1 PCBP2 PCCA PCCB PCLO PCMT1 PCNA PCNP PDAP1 PDCD10 PDCD5 PDCD6 PDCD6IP PDE12 PDHA1 PDHB PDIA3 PDIA4 PDIA6 PDLIM1 PDXK PEBP1 PEPD PFAS PFDN4 PFKL PFKP PFN1 PGAM1 PGD PGK1 PGLS PGM1 PGM2 PHB1 PHB2 PHF5A PHGDH PIN1 PIP PITHD1 PITRM1 PKM PKP1 PLBD1 PLCG1 PLPBP PM20D2 PMPCA PMPCB PNP PNPO POF1B POLDIP2 POLDIP3 POLR2H PPA1 PPA2 PPAT PPIA PPIB PPID PPIH PPIL3 PPM1A PPM1F PPM1G PPP1CA PPP1CB PPP1R7 PPP1R8 PPP1R9B PPP2CA PPP2R1A PPP2R2A PPP4C PPP5C PPP6C PPT1 PRADC1 PRAME PRCP PRDX1 PRDX2 PRDX3 PRDX4 PRDX5 PRDX6 PREP PRKACA PRKAR1A PRKCA PRKCSH PRKDC PRMT1 PRMT5 PRPF19 PRPS1 PRPS2 PRRC1 PRSS1 PRSS3 PSAP PSAT1 PSMA1 PSMA2 PSMA3 PSMA4 PSMA5 PSMA6 PSMA7 PSMB1 PSMB10 PSMB2 PSMB3 PSMB4 PSMB5 PSMB6 PSMB7 PSMB8 PSMB9 PSMC1 PSMC2 PSMC3 PSMC4 PSMC5 PSMC6 PSMD1 PSMD10 PSMD11 PSMD12 PSMD13 PSMD14 PSMD2 PSMD3 PSMD4 PSMD5 PSMD6 PSMD7 PSMD8 PSME1 PSME2 PSME3 PSMG1 PSMG2 PSPH PTBP1 PTER PTGES3 PTPA PTPN1 PTPN11 PTPRC PTPRCAP PUF60 PYGB QDPR QTRT1 RAB10 RAB11B RAB14 RAB18 RAB1A RAB1B RAB21 RAB2A RAB35 RAB5C RAB6B RAB7A RAB8A RAC1 RAC2 RACK1 RAD23B RAN RANBP1 RANBP3 RANGAP1 RAP1B RAP1GDS1 RAP2C RARS1 RB1 RBBP4 RBBP7 RBL2 RBM25 RBM33 RBM4 RBM8A RCC1 RCC2 RCN2 RELA RFC4 RHOA RHOC RHOG RNASE7 RNASEH2B RNH1 RNPEP RPA1 RPA2 RPA3 RPIA RPL10 RPL10A RPL11 RPL12 RPL13 RPL13A RPL14 RPL15 RPL18 RPL18A RPL19 RPL21 RPL22 RPL23 RPL23A RPL26L1 RPL27 RPL27A RPL28 RPL29 RPL3 RPL30 RPL34 RPL35 RPL35A RPL38 RPL4 RPL5 RPL6 RPL7 RPL7A RPL8 RPL9 RPLP0 RPLP1 RPN1 RPN2 RPRD1B RPS10 RPS11 RPS12 RPS13 RPS14 RPS15A RPS16 RPS17 RPS18 RPS19 RPS2 RPS20 RPS21 RPS23 RPS25 RPS26 RPS27 RPS28 RPS3 RPS3A RPS4X RPS5 RPS6 RPS7 RPS8 RPSA RRM1 RRM2 RTCB RTN4 RTRAF RUVBL1 RUVBL2 S100A14 S100A16 S100A7 S100A8 S100A9 SACM1L SAE1 SAFB SAR1A SAR1B SARNP SASH3 SATB1 SCFD1 SCP2 SCRN1 SCRN2 SDF2L1 SDHA SDHB SEC13 SEC16A SEC22B SEC23A SEPHS1 SERBP1 SERPINA12 SERPINB12 SERPINB13 SERPINB3 SERPINB4 SERPINB8 SET SF1 SF3A1 SF3A3 SF3B2 SF3B3 SF3B4 SFN SFPQ SFXN1 SGTA SH2D1A SH3BGRL SH3BGRL3 SH3GLB2 SHMT2 SHPK SHROOM3 SKIC8 SKP1 SLC1A5 SLC25A11 SLC25A5 SLC25A6 SLC3A2 SLC7A5 SLURP1 SMC2 SMC4 SMS SNAP23 SND1 SNRPA1 SNRPD1 SNRPD2 SNRPD3 SNRPE SNX1 SNX6 SOD1 SOD2 SORD SPRR1A SPRR2E SPTAN1 SPTBN1 SRM SRP14 SRP54 SRSF1 SRSF2 SRSF5 SRSF6 SRSF7 SSB SSBP1 SSR4 SSRP1 ST13 STIP1 STK26 STMN1 STMN2 STOML2 STRAP SUB1 SUCLA2 SUCLG1 SUCLG2 SUGT1 SUMO2 SUPT16H SUPV3L1 SVIL SYPL1 TAGLN2 TALDO1 TARDBP TARS1 TASOR2 TATDN1 TBCA TBCB TBL1XR1 TCEA1 TCP1 TFRC TGM1 TGM3 THOP1 THRAP3 THUMPD1 THY1 TIMM44 TIMM50 TIPRL TKT TLN1 TMED10 TMED2 TMED5 TMED9 TMOD3 TMPO TMX1 TNKS TNKS2 TOMM40 TOR1AIP1 TPD52 TPD52L2 TPI1 TPM3 TPM4 TPP1 TPP2 TPT1 TRA2B TRAK2 TRAP1 TRIM23 TRIM28 TRIP13 TRMT112 TRNT1 TSLIG3B TSN TSNAX TSPYL2 TTC1 TTLL11 TTLL12 TTN TUBA1A TUBA1B TUBAL3 TUBB TUBB4A TUBB4B TUBB8 TUFM TWF2 TXN TXNDC17 TXNDC5 TXNL1 TXNRD1 TYMS U2AF2 UAP1 UBA1 UBA2 UBA52 UBAP2L UBE2I UBE2K UBE2L3 UBE2M UBE2N UBE3A UBLCP1 UBQLN1 UCHL3 UCHL5 UCK2 UGGT1 UGP2 UMPS UQCRC1 UQCRC2 UQCRFS1 USO1 USP11 USP14 USP5 USP7 UTS2 VAPA VARS1 VAT1 VBP1 VCP VDAC1 VDAC2 VDAC3 VIM VPS26A VPS29 VPS35 WARS1 WDR1 WDR12 WDR77 XPNPEP1 XPO1 XPOT XRCC5 XRCC6 YARS1 YBX1 YKT6 YTHDF3 YWHAB YWHAE YWHAG YWHAH YWHAQ YWHAZ ZAP70 ZC3HAV1L ZG16B ZPR1

Column: EMBR-22-e52196-s008.xlsx-Bait-prey_interactions-Protein_IDs
Caption: involving wild‐type (WT) Jurkat T cells. ARHGAP45 interactors were identified (Fig 1B and Dataset **EV1**)  Dataset EV1  Click here for additional data file
Genes (1158): A2ML1 AAMP AARS1 AARSD1 AASDHPPT ABAT ABCE1 ABHD10 ABHD14B ABHD17B ABI1 ABRACL ACACA ACADM ACADS ACADVL ACAT1 ACAT2 ACLY ACO1 ACO2 ACOT7 ACOX1 ACP1 ACSF3 ACSS1 ACTL6A ACTN1 ACTN4 ACTR1A ACTR2 ACTR3 ADA ADH5 ADI1 ADK ADSL ADSS2 AGK AGL AHCY AHSA1 AIFM1 AIMP1 AIP AK2 AKR1A1 AKR1B1 AKR7A2 ALB ALDH18A1 ALDH5A1 ALDH9A1 ALDOA ALDOC ALOX12B ALOXE3 ALYREF ANP32A ANP32B ANP32E ANXA1 ANXA11 ANXA4 ANXA5 ANXA6 ANXA7 APBB1IP APEH APEX1 APIP APMAP APOC3 APRT ARCN1 ARF4 ARF5 ARG1 ARHGAP1 ARHGAP45 ARHGDIA ARHGDIB ARL6IP5 ARPC1B ARPC2 ARPC4 ASAH1 ASNS ASS1 ATG3 ATIC ATL3 ATP1A1 ATP1B3 ATP2A2 ATP5F1A ATP5F1B ATP5F1C ATP5F1D ATP5MF ATP5MK ATP5PB ATP5PD ATP5PO ATP6V1A ATP6V1B2 ATP6V1H ATXN10 ATXN2L AZGP1 B2M BAG2 BAG5 BAG6 BANF1 BCAT1 BCAT2 BCCIP BCLAF1 BDH2 BID BKGD BLMH BLVRA BLVRB BOLA2 BPNT1 BROX BST2 BTF3 BTF3L4 BUB3 BZW1 BZW2 C1QBP CA8 CACYBP CAD CALML5 CALR CALU CAMK4 CAND1 CANX CAP1 CAPG CAPN1 CAPRIN1 CAPZA1 CAPZA2 CAPZB CARHSP1 CARM1 CARS1 CASP14 CASP3 CASP6 CAT CBFB CBX3 CCAR2 CCDC158 CCS CCT2 CCT3 CCT4 CCT5 CCT6A CCT6B CCT7 CCT8 CD3E CD47 CD48 CD59 CDC37 CDC42 CDK1 CDK5 CDK6 CDV3 CENPF CFL1 CHCHD3 CHMP4B CHORDC1 CIAO1 CLIC1 CLPX CLTC CMPK1 CNBP CNDP2 CNPY2 CNPY3 COPA COPB2 COPE COPS4 COPS6 CORO1A CORO1B CORO1C COTL1 COX4I1 CPA4 CPNE1 CPNE3 CPPED1 CPVL CREBRF CREG1 CRKL CRYZ CS CSDE1 CSE1L CSK CSNK2A2 CSNK2B CSTA CSTB CTBP1 CTPS1 CTSA CTSB CTSC CTSD CTSV CTTN CYB5B CYB5R3 CYCS CYRIB CZIB DARS1 DAZAP1 DBN1 DBNL DCD DCK DCPH1 DCPS DCTN1 DCTN2 DDB1 DDI2 DDOST DDX1 DDX17 DDX39A DDX39B DDX5 DDX6 DEF6 DENND5A DFFA DHCR7 DHPS DHX15 DHX9 DIAPH1 DLAT DLD DNAJA1 DNAJA2 DNAJB1 DNAJB11 DNAJC7 DNAJC9 DNM2 DNPEP DPM1 DPP3 DPP7 DPYSL2 DRG2 DSC1 DSC3 DSG1 DSP DSTN DUT DYNC1I2 EBP ECH1 ECHS1 ECM1 EEF1B2 EEF1D EEF1G EEF2 EFHD2 EFTUD2 EIF2B1 EIF2S1 EIF2S2 EIF3B EIF3D EIF3E EIF3F EIF3G EIF3H EIF3I EIF3L EIF3M EIF4A1 EIF4A2 EIF4A3 EIF4B EIF4E EIF4G2 EIF4H EIF5 EIF6 EIPR1 ELOB ELOC EMD EML2 ENO1 ENO2 ENOPH1 EPB41L2 EPDR1 EPHX2 EPRS1 ERAP1 ERGIC1 ERH ERO1A ERP29 ERP44 ESD ESYT1 ETF1 ETFA ETFB ETNK1 EVL EZR FABP5 FAF1 FAH FAHD2A FAM162A FAR1 FARSA FARSB FASN FAT3 FBXO21 FDFT1 FDPS FEN1 FERMT3 FH FKBP1A FKBP4 FKBP8 FLG FLG2 FLNA FLNB FLNC FLOT1 FLOT2 FNBP1 FRMPD3 FTH1 FUBP1 G3BP1 G3BP2 G6PD GAA GABARAPL2 GALK1 GALNT2 GAMT GANAB GAPDH GART GBE1 GCLC GDI1 GDI2 GDPD3 GET3 GFM1 GFPT1 GFUS GGCT GGH GLB1 GLO1 GLOD4 GLRX GLRX3 GLUL GMDS GMFG GMIP GMPS GNAI2 GNAI3 GNAS GNB1 GNPDA1 GNPNAT1 GORASP2 GOT1 GOT2 GPI GPS1 GPX4 GRAP2 GRB2 GRHPR GRPEL1 GSDMA GSDMD GSPT1 GSPT2 GSR GSS GSTM3 GSTO1 GSTP1 GTF2F1 GTF2F2 GTF2I GYS1 H1-5 H4C1 HACD3 HADH HADHA HADHB HAGH HAL HARS1 HAT1 HCLS1 HDGF HDHD2 HDHD5 HEBP2 HEXA HEXB HIBADH HIBCH HINT1 HLCS HMCN1 HMGB1 HMGB2 HMGCS1 HMGN5 HMOX2 HNRNPA0 HNRNPA2B1 HNRNPA3 HNRNPAB HNRNPD HNRNPF HNRNPH1 HNRNPH3 HNRNPK HNRNPL HNRNPM HNRNPR HNRNPU HNRNPUL1 HPF1 HPRT1 HRNR HSD17B10 HSD17B4 HSP90AA1 HSP90AB1 HSP90B1 HSPA1L HSPA4 HSPA4L HSPA5 HSPA8 HSPA9 HSPB1 HSPD1 HSPE1 HSPH1 HTATSF1 HYOU1 IARS1 IARS2 IDE IDH1 IDH2 IDH3A IDH3B IDI1 IFI16 IFT25 IGF2R ILF2 ILF3 ILKAP IMMT IMPA1 IMPDH2 IPO5 IPO7 IQGAP1 ISG15 ISOC1 ITGB4 IVD JUP KARS1 KATNAL2 KHSRP KIF5B KLK15 KPLCE KPNA2 KPNA3 KPNB1 KPRP KTN1 KYAT3 LAMP1 LAMP2 LAMTOR1 LAMTOR2 LAMTOR3 LAMTOR4 LANCL1 LAP3 LARS1 LASP1 LCK LCP1 LDHA LDHB LETM1 LGALS3BP LGALS7 LIMA1 LMAN1 LMAN2 LMNB1 LMNB2 LOXHD1 LPXN LRPPRC LRRC59 LSM12 LSM2 LSS LTA4H LUC7L2 LYPLA1 LYZ LZTFL1 MAD2L1 MANF MAP1A MAP2K2 MAPK1 MAPK14 MAPRE1 MARCKSL1 MAT2A MAT2B MATR3 MCCC1 MCCC2 MCM2 MCM3 MCM4 MCM5 MCM6 MCM7 MCRIP1 MDH1 MDH2 ME2 MEMO1 MID1IP1 MIF MLEC MOGS MPST MSN MTHFD1 MTHFD1L MTPN MVD MYDGF MYG1 MYH14 MYH9 MYL6 MYO1G MZB1 NAA10 NAA15 NAA50 NACA NAE1 NAGK NAMPT NANS NAP1L1 NAP1L4 NAPA NARS1 NASP NAXE NCCRP1 NDUFA10 NDUFS1 NDUFV1 NEDD8 NEU2 NFKB1 NHERF1 NIF3L1 NIPSNAP1 NIPSNAP3A NIT2 NLE1 NME1 NONO NPEPPS NPM1 NPM3 NRBP1 NRDC NSF NSFL1C NSUN2 NT5DC1 NUCB2 NUCLEOLIN NUDC NUDCD1 NUDT1 NUDT2 NUDT5 NUFIP2 NUP210 NUP43 NUP50 NUP93 OAT OLA1 OSTF1 OXCT1 OXSR1 P4HB PA2G4 PABPC4 PABPN1 PAFAH1B1 PAFAH1B2 PAFAH1B3 PAICS PAK2 PALM2AKAP2 PARK7 PARP1 PBK PC PCBP1 PCCA PCCB PCLO PCMT1 PCNA PCNP PDAP1 PDCD10 PDCD5 PDCD6 PDCD6IP PDE12 PDHA1 PDHB PDIA3 PDIA4 PDIA6 PDLIM1 PDXK PEBP1 PEPD PFAS PFDN4 PFKL PFKP PFN1 PGAM1 PGD PGK1 PGLS PGM1 PGM2 PHB1 PHB2 PHF5A PHGDH PIN1 PIP PITHD1 PITRM1 PKM PKP1 PLBD1 PLCG1 PLPBP PM20D2 PMPCA PMPCB PNP PNPO POF1B POLDIP2 POLDIP3 POLR2H PPA1 PPA2 PPAT PPIA PPIB PPID PPIH PPIL3 PPM1A PPM1F PPM1G PPP1CA PPP1CB PPP1R7 PPP1R8 PPP1R9B PPP2R1A PPP2R2A PPP4C PPP5C PPP6C PPT1 PRADC1 PRAME PRCP PRDX1 PRDX2 PRDX3 PRDX4 PRDX5 PRDX6 PREP PRKACA PRKAR1A PRKCA PRKCSH PRKDC PRMT1 PRMT5 PRPF19 PRPS2 PRRC1 PRSS3 PSAP PSAT1 PSMA1 PSMA2 PSMA3 PSMA4 PSMA5 PSMA6 PSMA7 PSMB1 PSMB10 PSMB2 PSMB3 PSMB4 PSMB5 PSMB6 PSMB7 PSMB8 PSMB9 PSMC1 PSMC2 PSMC3 PSMC4 PSMC5 PSMC6 PSMD1 PSMD10 PSMD11 PSMD12 PSMD13 PSMD14 PSMD2 PSMD3 PSMD4 PSMD5 PSMD6 PSMD7 PSMD8 PSME1 PSME2 PSME3 PSMG1 PSMG2 PSPH PTBP1 PTER PTGES3 PTPA PTPN1 PTPN11 PTPRC PTPRCAP PUF60 PYGB QDPR QTRT1 RAB10 RAB14 RAB18 RAB1A RAB1B RAB21 RAB2A RAB35 RAB5C RAB7A RAC2 RACK1 RAD23B RAN RANBP1 RANBP3 RANGAP1 RAP1GDS1 RARS1 RB1 RBBP4 RBBP7 RBL2 RBM25 RBM33 RBM8A RCC1 RCC2 RCN2 RELA RFC4 RHOA RHOC RHOG RNASE7 RNASEH2B RNH1 RNPEP RPA1 RPA2 RPA3 RPIA RPL10A RPL11 RPL12 RPL13 RPL14 RPL15 RPL18 RPL18A RPL19 RPL21 RPL22 RPL23 RPL23A RPL27 RPL27A RPL28 RPL29 RPL3 RPL30 RPL34 RPL35 RPL35A RPL38 RPL4 RPL5 RPL6 RPL7 RPL7A RPL8 RPL9 RPLP1 RPN1 RPN2 RPRD1B RPS11 RPS12 RPS13 RPS14 RPS15A RPS16 RPS17 RPS18 RPS19 RPS2 RPS20 RPS21 RPS23 RPS25 RPS28 RPS3 RPS3A RPS4X RPS5 RPS6 RPS7 RPS8 RPSA RRM1 RRM2 RTCB RTN4 RTRAF RUVBL1 RUVBL2 S100A14 S100A16 S100A8 S100A9 SACM1L SAE1 SAR1A SAR1B SARNP SASH3 SCFD1 SCP2 SCRN1 SCRN2 SDF2L1 SDHA SDHB SEC13 SEC16A SEC22B SEPHS1 SERBP1 SERPINA12 SERPINB12 SERPINB13 SERPINB3 SERPINB4 SF1 SF3A1 SF3A3 SF3B2 SF3B3 SF3B4 SFN SFPQ SFXN1 SGTA SH2D1A SH3BGRL SH3BGRL3 SH3GLB2 SHMT2 SHPK SHROOM3 SKIC8 SKP1 SLC1A5 SLC25A11 SLC25A6 SLC3A2 SLC7A5 SLURP1 SMC2 SMC4 SMS SNAP23 SND1 SNRPA1 SNRPD1 SNRPD2 SNRPD3 SNRPE SNX1 SNX6 SOD1 SOD2 SORD SPTAN1 SPTBN1 SRM SRP14 SRP54 SRSF1 SRSF2 SRSF5 SRSF6 SRSF7 SSB SSBP1 SSR4 SSRP1 STIP1 STMN1 STMN2 STOML2 STRAP SUB1 SUCLA2 SUCLG1 SUCLG2 SUGT1 SUPT16H SUPV3L1 SVIL SYPL1 TAGLN2 TALDO1 TARDBP TARS1 TASOR2 TATDN1 TBCA TBCB TCEA1 TCP1 TFRC TGM1 TGM3 THOP1 THRAP3 THUMPD1 THY1 TIMM44 TIMM50 TIPRL TKT TLN1 TMED10 TMED2 TMED5 TMED9 TMOD3 TMPO TMX1 TNKS TNKS2 TOMM40 TOR1AIP1 TPD52 TPD52L2 TPI1 TPM3 TPM4 TPP1 TPP2 TPT1 TRA2B TRAK2 TRAP1 TRIM23 TRIM28 TRIP13 TRMT112 TRNT1 TSLIG3B TSN TSNAX TSPYL2 TTC1 TTLL11 TTLL12 TTN TUBAL3 TUBB TUBB4A TUBB4B TUBB8 TUFM TWF2 TXN TXNDC17 TXNDC5 TXNL1 TXNRD1 TYMS U2AF2 UBA1 UBA2 UBAP2L UBE2I UBE2K UBE2L3 UBE2M UBE3A UBLCP1 UCHL3 UCHL5 UCK2 UGGT1 UGP2 UMPS UQCRC1 UQCRC2 UQCRFS1 USO1 USP11 USP14 USP5 USP7 UTS2 VAPA VARS1 VAT1 VBP1 VCP VDAC1 VDAC2 VDAC3 VIM VPS26A VPS29 VPS35 WARS1 WDR1 WDR12 WDR77 XPNPEP1 XPO1 XPOT XRCC5 XRCC6 YARS1 YBX1 YKT6 YWHAB YWHAE YWHAG YWHAH YWHAQ YWHAZ ZAP70 ZC3HAV1L ZG16B ZPR1

Column: EMBR-22-e52196-s008.xlsx-ARHGAP45-names
Caption: involving wild‐type (WT) Jurkat T cells. ARHGAP45 interactors were identified (Fig 1B and Dataset **EV1**)  Dataset EV1  Click here for additional data file
Genes (48): ACTN4 AGK ARHGAP45 ATP1B3 ATP5F1C ATP5PB CD3E CORO1C DBN1 DNAJA2 EMD EPDR1 G3BP1 G3BP2 GMIP GNAQ GRB2 HACD3 IGF2R LMAN2 LRRC59 MYO1G NSF NUFIP2 PABPC1 PHB1 PTPRC RAB10 RAB11B RAB1B RAB21 RAB2A RAB35 RAB5C RAB7A RCN2 RHOA RHOC RPS27 RPS28 SEC22B TFRC TMED10 TNKS TOR1AIP1 UCK2 VAPA YWHAQ

Column: EMBR-22-e52196-s008.xlsx-ARHGAP45-Protein_IDs
Caption: involving wild‐type (WT) Jurkat T cells. ARHGAP45 interactors were identified (Fig 1B and Dataset **EV1**)  Dataset EV1  Click here for additional data file
Genes (44): ACTN4 AGK ARHGAP45 ATP1B3 ATP5F1C ATP5PB CD3E CORO1C DBN1 DNAJA2 EMD EPDR1 G3BP1 G3BP2 GMIP GRB2 HACD3 IGF2R LMAN2 LRRC59 MYO1G NSF NUFIP2 PHB1 PTPRC RAB10 RAB1B RAB21 RAB2A RAB35 RAB5C RAB7A RCN2 RHOA RHOC RPS28 SEC22B TFRC TMED10 TNKS TOR1AIP1 UCK2 VAPA YWHAQ
